Paper: PMC9168071
Source: Rummagene, which extracts columns of genes from supplementary tables. Genes are given as human symbols even where the study used another organism, and not in the table's order.

Column: txac053_suppl_supplementary_table_s1.xlsx-Sheet1-Unnamed_1
Caption: TATA box-binding protein, three RT, three positive PCR controls, and one genomic DNA control (**Supplementary Table S1**)  Click here for additional data file
Genes (85): STAT3, CCR8, IL1B, RORC, FASLG, NLRP3, IL1R1, IL6, MAPK3, CD8A, NFKB1, TBP, TYK2, CD40LG, IL10, MAPK1, STAT6, TBX21, NOD2, IFNGR1, TICAM1, CXCL10, TLR9, CCR4, CSF2, MPO, STAT4, FOXP3, TLR5, CCL5, TNF, CXCL8, YWHAZ, CXCR3, C3, LYZ, TLR4, GAPDH, IFNG, CD14, MX1, MYD88, ACTB, LY96, HPRT1, STAT1, ICAM1, SLC11A1, IL4, MBL2, IFNB1, TLR3, ITGAM, IL17A, TRAF6, APCS, TLR7, CD4, CCR5, IL1A, IL15, IL2, IL23A, CD40, TLR6, IL18, CD80, TLR2, FAS, IRAK1, IRF7, CRP, CD86, GATA3, CCR6, CCL2, IL13, NFKBIA, TLR1, IFNAR1, CASP1, JAK2, IRF3, TLR8, RIGI
